Gene lists read by software from the paper's tables and supplementary files (Rummagene). Names were converted to human gene symbols, whatever the organism studied; row order is not kept.

Genes (25): KCNH2, RGS2, DBH, COMT, CHRM2, KCNJ3, KCNJ5, GNAS, ADRA1A, SLC6A4, KCNE1, ADRB1, AGT, ADORA2A, NOS3, ADRB3, GNB3, AGTR1, ADRB2, GNG2, EDNRA, GNB1, ACE, HTR1A, EDN1
Column: ijms-22-10316.nxml--Gene

Paper: PMC8508958
